Gene lists read by software from the paper's tables and supplementary files (Rummagene). Names were converted to human gene symbols, whatever the organism studied; row order is not kept.

Genes (7): DMPK, PRPS1, OPA1, FXN, SLC19A2, ALMS1, TIMM8A
Column: 40618_2024_Article_2495.nxml-Table_4-Gene_s_genetic_mechanism

Paper: PMC11876246
